Paper: PMC9405625
Gene lists read by software from the paper's tables and supplementary files (Rummagene). Names were converted to human gene symbols, whatever the organism studied; row order is not kept.

Column: biosensors-12-00660.nxml--ONO4817
Caption: assay was conducted using commercially available inhibitors, with known target specificity, especially to MMP-2 (**Table 3**)  Specificity of broad-spectrum MMP inhibitors sorted by potency as defined by the manufacturer, R&D SystemsMMP-12MMP-2 *MMP-8MMP-13MMP-9MMP-3MMP-7MMP-1
Genes (6): MMP12, MMP13, MMP3, MMP7, MMP8, MMP9
